Gene lists read by software from the paper's tables and supplementary files (Rummagene). Names were converted to human gene symbols, whatever the organism studied; row order is not kept.

Genes (5): CDC42EP3 CETN1 IFT122 IFT43 WDR35
Column: main.nxml--Complex
Caption: were carried out as described in the methods (Fig. 11, Fig. 12, Table 1, **Table 2**)  Main interactions and calculated binding free energy (ΔGb) in models of the HEWL-Cef complexes at different pHs. “q” field contains the net ligand charge. Protein residues are considered interacting with Cef when at least one atom of the residue is within 5 Å of at least one ligand atom. “Special interactions” field includes H-bond (HB, normal style); HB reinforced by ionic interactions (HB-II, bold); π stacking (italics); positive charge-π interaction (underlined italics). NHbb and CObb indicate backbone peptide hydrogen and oxygen atoms, respectively. The SEM for ΔGb values is reportedCED1CED2CED3CED4CEN1CEP1CEP2CEP3CEP4

Paper: PMC5998221
